Paper: PMC10053618 (part 4 of 10)
Gene lists read by software from the paper's tables and supplementary files (Rummagene). Names were converted to human gene symbols, whatever the organism studied; row order is not kept.

Column: 13073_2023_1169_MOESM3_ESM.xlsx-Table_S21-Unnamed_3
Genes (1995): A4GALT, AARS1, AASS, ABCA6, ABCA7, ABCC9, ABCE1, ABCF2, ABHD15, ABHD16A, ABHD17B, ABHD3, ABHD5, ABLIM3, ABRAXAS2, ABTB1, ACAA1, ACAD11, ACAD8, ACADSB, ACAP2, ACE, ACER2, ACKR3, ACOT11, ACOT7, ACOX1, ACP1, ACR, ACSL1, ACSS3, ACTN3, ACVR1, ACVRL1, ADA, ADAM19, ADAMTS2, ADAMTSL2, ADAR, ADCY4, ADGRA2, ADGRA3, ADGRB3, ADGRE5, ADGRG3, ADM, ADO, ADORA1, ADORA3, ADPRH, ADRA2A, ADRB1, AFF1, AGAP1, AGK, AGO4, AGPAT1, AGTPBP1, AIF1L, AIM2, AJAP1, AK3, AKAP10, AKIRIN1, AKIRIN2, AKR1B1, ALDH18A1, ALDH1B1, ALG12, ALG2, ALOX15B, ALOX5AP, ALPK1, ALPK2, ALPL, AMDHD2, AMN1, AMPH, ANK2, ANKRD13A, ANKRD13D, ANKRD2, ANKRD35, ANKRD52, ANKS1B, ANTXR2, ANXA3, ANXA6, AOC2, AOC3, AP1G1, AP3S2, AP5B1, APAF1, APBB1IP, APC, APEX1, API5, APIP, APLF, APMAP, APOL1, APOL2, APP, APPL1, APPL2, AQP1, ARAP1, AREL1, ARF3, ARFIP1, ARG2, ARHGAP24, ARHGAP26, ARHGAP27, ARHGEF11, ARHGEF15, ARHGEF25, ARHGEF40, ARHGEF5, ARID3A, ARID3B, ARID4B, ARL14EP, ARL2BP, ARL4A, ARMH2, ARMH4, ARPC1A, ARPC2, ARPC4, ARPC5L, ARPP21, ARRDC3, ARSA, ASAH1, ASAH2, ASAP1, ASB2, ASIC1, ASPRV1, ATF6, ATG16L2, ATG2A, ATG3, ATMIN, ATN1, ATP11A, ATP11B, ATP1A2, ATP2B2, ATP6V0A1, ATP6V0B, ATP6V1A, ATP7B, ATP8A2, ATXN1, ATXN10, ATXN7, ATXN7L3B, AUTS2, AVIL, AVL9, AVPR1A, B3GNT9, B4GALT4, B4GALT5, BABAM2, BACH1, BAIAP3, BASP1, BATF2, BAZ1A, BAZ2B, BCAM, BCL2, BCL2L1, BCL3, BCL6, BCL7C, BDKRB2, BEST1, BICC1, BIN1, BIN3, BIRC2, BIVM, BLMH, BLTP3B, BMAL1, BMP2K, BMPR1A, BORCS8, BRD8, BRI3, BST1, BTN2A1, BTN3A1, BTNL8, C10orf105, C17orf100, C1RL, C4BPA, C8orf88, C9orf72, CA4, CABP1, CACNA1C, CACNA2D2, CACUL1, CADM2, CADM4, CALM3, CAMK1, CAMK2G, CAMKK1, CAMKK2, CAMTA2, CAND1, CANT1, CAPN2, CAPN5, CARD6, CARD8, CARS1, CARS2, CASC3, CASP4, CASQ1, CAV2, CBL, CBS, CBX5, CCDC102A, CCDC141, CCDC152, CCDC159, CCDC17, CCDC28A, CCDC34, CCDC68, CCDC71L, CCDC92, CCL23, CCM2, CCN2, CCNDBP1, CCNL1, CCPG1, CCR5, CCSER2, CCT7, CD160, CD274, CD34, CD46, CD55, CD81, CDA, CDC42EP4, CDC42SE1, CDC50B, CDH23, CDH26, CDH5, CDK14, CDK19, CDO1, CDS2, CEACAM19, CEACAM3, CEACAM4, CEBPB, CELF1, CELF2, CELSR2, CENPK, CEP112, CEP295NL, CEP57L1, CEP63, CES4A, CFAP54, CFAP58, CFLAR, CGREF1, CHAMP1, CHD1L, CHMP1A, CHMP1B, CHMP2A, CHMP3, CHRNA10, CHST10, CHST14, CHST15, CHSY1, CHSY3, CIBAR1, CIMAP1B, CIRSR, CISD2, CISD3, CKAP4, CKLF, CLASRP, CLBA1, CLC, CLCC1, CLEC18A, CLEC1A, CLINT1, CLIP4, CLK3, CLMB, CLNS1A, CLTCL1, CMKLR1, CMTM1, CMTM4, CMTM5, CMTM6, CMTR2, CNEP1R1, CNN1, CNN2, CNN3, CNNM1, CNOT3, CNOT6L, CNR1, CNR2, CNTNAP1, CNTNAP3, CNTNAP3B, CNTNAP3C, COA1, COL13A1, COL4A2, COL6A1, COLQ, COP1, COPS4, COPS8, COPZ2, CORO1B, COX16, CPD, CPEB2, CPEB3, CPEB4, CPLANE1, CPLX1, CPNE3, CPNE4, CPPED1, CPQ, CPSF7, CR1, CREB1, CREB5, CREBBP, CREBRF, CRISPLD2, CRK, CROT, CRYL1, CRYZL1, CSAD, CSDE1, CSE1L, CSF2RB, CSNK1D, CSNK1G1, CSRNP1, CTBP2, CTBS, CTDP1, CTDSPL, CTR9, CTSA, CTSW, CTTN, CUL1, CUL3, CUX1, CWC25, CXCL16, CXCL5, CYB561, CYB5B, CYB5D1, CYB5R1, CYB5R2, CYB5R4, CYBC1, CYP27A1, CYP2J2, CYP7B1, CYRIB, CYSTM1, CYTH2, CYTH3, DAGLA, DBNDD2, DBNL, DCAF16, DCAF17, DCAF4L1, DCTN4, DDAH1, DDOST, DDR1, DDX1, DDX21, DDX47, DDX52, DDX60, DDX60L, DEDD2, DEF8, DENND11, DENND1B, DENND2A, DENND3, DENND4C, DENND5A, DEPTOR, DGCR2, DGKH, DGLUCY, DHRS13, DHRS3, DHTKD1, DHX34, DIP2B, DIPK1A, DIS3L, DLG5, DLGAP1, DLGAP2, DNAAF11, DNAAF5, DNAI4, DNAJB5, DNAJC5, DNAJC9, DNM1L, DNM2, DNTTIP1, DOCK4, DOCK5, DOCK6, DOCK7, DOK3, DPYD, DRAXIN, DRC8, DSC2, DSCAML1, DSEL, DST, DTHD1, DTX2, DTX3L, DYNC2I1, DYNC2LI1, DYNLT1, DYNLT5, DYRK1A, DYSF, DZIP3, EBF4, ECE1, ECPAS, EDEM2, EEF1AKMT1, EEF2K, EFCAB12, EFTUD2, EGLN1, EGLN2, EHD1, EID2, EID3, EIF1B, EIF2AK2, EIF2AK4, EIF2B4, EIF2S1, EIF3I, EIF4E3, EIF4ENIF1, EIF4G3, ELAC1, ELAVL1, ELF2, ELL, ELOVL4, EMC3, ENG, ENKD1, ENOPH1, ENOSF1, ENPP4, ENTPD1, ENTPD3, EOMES, EPHB1, EPHB3, EPHB4, EPOR, EPSTI1, ERFE, ERGIC1, ERH, ERICH1, ERV3-1, ESAM, ESRRA, ESYT1, ETV6, EVC2, EXD2, EXOC6B, EXT2, EXTL3, EZH1, F13A1, F5, FADS1, FAIM, FAIM2, FAM117A, FAM124B, FAM131B, FAM13A, FAM149B1, FAM151B, FAM174A, FAM174B, FAM177A1, FAM209A, FAM3C, FAM53C, FAM89A, FAM8A1, FAM91A1, FANCL, FAP, FBLN7, FBRS, FBXL13, FBXL20, FBXL5, FBXL8, FBXO2, FBXO38, FBXO44, FBXO5, FBXW4, FCGR2A, FCHO2, FERMT2, FEZ1, FFAR3, FGD3, FGF2, FHDC1, FHIP1B, FHIP2B, FHIT, FIGN, FKBP7, FLOT1, FLOT2, FMNL2, FMNL3, FMOD, FNDC3A, FNDC3B, FNIP1, FOLR3, FOSL2, FOXO3, FPR3, FRAS1, FRAT1, FRAT2, FREM1, FRMD3, FRY, FTH1, FTO, FUCA1, FUT7, FUZ, FXN, FYTTD1, FZD6, G0S2, GAB2, GABARAPL1, GABARAPL2, GABRB2, GABRB3, GADD45B, GAK, GALNS, GALNT14, GARRE1, GAS2L1, GBA1, GBP1, GBP2, GCA, GCAT, GDAP2, GDE1, GDPD3, GFRA2, GFUS, GGTA1, GIT2, GLB1L, GLI3, GLIS3, GLO1, GLP1R, GLRX5, GLUD1, GMPR2, GNAQ, GNAS, GNB2, GNE, GNG10, GNG11, GNL3, GOLGA6L4, GOLGA7, GOLGA8M, GOLGA8N, GOLGA8O, GOLGA8R, GOLM1, GOLM2, GOLPH3L, GORASP1, GP9, GPANK1, GPR146, GPR155, GPR18, GPR27, GPR35, GPR63, GPRC5B, GPRC5C, GPSM1, GPX1, GPX7, GRAMD1A, GRAMD2B, GRB2, GREM2, GRID1, GRK2, GRSF1, GRTP1, GSK3B, GSTA4, GSTM2, GSTM4, GSTP1, GTF2H2, GTF2H2C, GTPBP1, GTPBP2, GUCY1B1, GZMA, H1-6, H2AC6, H2BC18, H2BC21, H3-3A, H3-3B, H3-7, H4C15, HACD3, HACD4, HAL, HAPSTR1, HAUS4, HBG2, HCAR2, HCAR3, HDAC11, HDAC4, HDAC9, HDHD2, HEBP2, HECTD1, HELZ2, HEMK2, HERC4, HERC5, HERPUD2, HGS, HGSNAT, HID1, HIF1A, HINT1, HIVEP1, HKDC1, HLA-E, HLX, HMGB2, HMGCS1, HMGN3, HNRNPA0, HNRNPA1, HNRNPAB, HOMER3, HOPX, HORMAD1, HOXA1, HOXA10, HOXA3, HOXA5, HOXA9, HOXB2, HOXB4, HOXB7, HOXC4, HPN, HRAS, HSD17B11, HSD3B7, HSDL2, HSF2, HSH2D, HSP90B1, HSPA1A, HSPA1L, HSPA6, HSPBAP1, HTATIP2, HTRA1, HUNK, HYCC2, IARS2, IBTK, ICA1L, IDH3A, IDO1, IFFO2, IFI16, IFI27, IFI44, IFI44L, IFI6, IFIH1, IFIT1, IFIT2, IFIT3, IFIT5, IFITM2, IFNAR1, IFNAR2, IFNGR2, IFRD1, IFT22, IFT56, IGF1R, IGF2R, IGFBP2, IGFBP7, IL10RB, IL15, IL17RA, IL1B, IL1R1, IL34, IL6R, ILF2, ILK, INCENP, ING1, INPP5A, INTS14, INTS3, IP6K1, IP6K2, IPMK, IQGAP1, IQSEC1, IRAG1, IRAG2, IRAK3, IRF1, IRF2, IRF7, IRF9, ISG15, ISL2, ITGA2B, ITGB3, ITGB5, ITM2B, ITM2C, ITPRIP, ITPRIPL1, JAM3, JHY, JKAMP, JMJD1C, JPT1, JUP, KANK3, KANSL1L, KAT14, KAT2B, KAT6A, KATNIP, KAZN, KBTBD7, KCNH3, KCNJ2, KCNQ3, KCTD2, KCTD21, KDM1A, KDM1B, KDM4B, KDM6B, KHDRBS1, KIAA0040, KIAA0232, KIAA0319, KIAA0319L, KIAA0825, KIAA1958, KIDINS220, KIF13A, KIF1B, KIF3A, KIF3C, KIF5A, KIFBP, KLC1, KLC2, KLF14, KLF6, KLF7, KLHL11, KLHL12, KLHL2, KLHL21, KLHL42, KLRD1, KPNB1, KREMEN1, KRR1, LAMA2, LAMTOR4, LANCL1, LANCL2, LAPTM4B, LARP1B, LASP1, LBR, LDB2, LEP, LETM1, LGALS1, LGALS3BP, LGALSL, LILRA5, LILRA6, LILRB5, LIMK2, LIN7A, LINS1, LIPT2, LITAF, LLGL1, LMNB1, LMO2, LMTK2, LOC400499, LONRF2, LOXL3, LPAR2, LPAR3, LPGAT1, LPP, LRFN1, LRFN2, LRG1, LRP10, LRP11, LRP5, LRRC4, LRRC41, LRRC49, LRRC75A, LRRC75B, LRRK2, LRSAM1, LRWD1, LSMEM1, LTBR, LTV1, LY6G6F, LY96, LYRM1, LYSMD1, LYST, LZIC, MAB21L3, MACF1, MAEA, MAGEF1, MAGI2, MAGI3, MAGOH, MAK, MALL, MANBA, MANSC1, MAP1A, MAP1B, MAP2K3, MAP2K4, MAP2K6, MAP3K11, MAP3K2, MAP3K6, MAP4K4, MAP7, MAP9, MAPK1, MAPK14, MAPK3, MAPK9, MAPKAPK2, MAPRE3, MARCHF7, MARF1, MARK2, MARK3, MARS1, MATR3, MAU2, MAX, MB21D2, MBD6, MBOAT1, MBOAT2, MBOAT7, MCAM, MCL1, MCOLN3, MCTP1, MDM2, MED13L, MED25, MEGF9, MEIS1, MELTF, MEOX1, MESP1, METRNL, METTL18, METTL2A, METTL9, MEX3C, MFSD11, MGAM2, MGRN1, MICU1, MICU3, MIEF1, MIIP, MINDY1, MIOS, MIPEP, MIPOL1, MKLN1, MLXIPL, MME, MMEL1, MMP15, MMP28, MOAP1, MOB1B, MOB3A, MOCS2, MORN2, MPIG6B, MPL, MPPE1, MPRIP, MPZL3, MRFAP1L1, MROH7, MROH8, MRPL13, MRPL19, MRPS14, MRPS23, MRTO4, MSANTD3, MSL1, MSRA, MSRB1, MSRB2, MT1E, MT2A, MTA2, MTA3, MTARC1, MTF1, MTG2, MTHFS, MTMR10, MTMR3, MTMR6, MTMR9, MTPN, MTURN, MTX1, MVB12B, MVP, MX1, MX2, MXD1, MXD3, MYADM, MYBPC3, MYD88, MYH7B, MYL4, MYL9, MYO10, MYO1B, N4BP1, NAA15, NAA20, NAALAD2, NABP1, NADK, NAE1, NAMPT, NARF, NARS2, NATD1, NAXE, NBR1, NCALD, NCDN, NCF1, NCF4, NCKAP5, NCOA1, NCOA2, NCOA4, NCR3, NCSTN, NDE1, NDEL1, NDFIP1, NDN, NDRG2, NDUFB3, NDUFB6, NECAP2, NEDD4L, NEDD9, NEFL, NENF, NEU1, NF1, NFAT5, NFATC2, NFE2L2, NFIL3, NFKBIZ, NFYC, NIBAN1, NIPAL2, NIT1, NKAPL, NLRP1, NLRP12, NLRP2, NLRP6, NMI, NMT2, NMUR1, NNT, NOL3, NOP10, NOTCH1, NOTCH4, NOVA1, NPEPPS, NPHP1, NPIPA2, NR1H2, NRBF2, NRDC, NRG4, NRN1, NRP1, NSFL1C, NSUN3, NT5C2, NT5C3A, NT5C3B, NT5E, NTM, NUB1, NUBP1, NUCB1, NUCLEOLIN, NUDT5, NUFIP1, NUFIP2, NUMB, NUP205, NUP214, NUP50, NUP98, NXN, OAS3, OASL, OBI1, OCLN, OGA, OLA1, OLAH, OPLAH, OR2C3, OR52K1, OR52K2, OS9, OSBP2, OSBPL1A, OSBPL2, OSBPL6, OSBPL9, OSM, OTX1, P3H3, PACSIN2, PAFAH1B2, PAK6, PANK2, PAPPA2, PAPSS2, PAQR7, PAQR9, PARD3B, PARP12, PARP14, PARP3, PARP9, PARVA, PATJ, PATL1, PAWR, PAXIP1, PBRM1, PBX2, PCBP4, PCDH18, PCDHB2, PCDHB5, PCDHGC5, PCGF6, PCLO, PCMTD1, PCNX1, PCP2, PCSK6, PDCD1LG2, PDCD2L, PDCD7, PDCL3, PDE12, PDE3A, PDE4C, PDGFD, PDGFRA, PDLIM7, PDPK1, PDRG1, PDXK, PEAR1, PEBP1, PELI1, PELI2, PEX11G, PEX5, PFKFB3, PFKFB4, PFKM, PGBD5, PGS1, PHB1, PHC2, PHF10, PHF12, PHF20L1, PHF21A, PHKG1, PHLDA1, PHTF1, PICALM, PIGB, PIGO, PIK3CD, PINLYP, PIP4P2, PIP5K1A, PISD, PITPNA, PKD1L3, PKN2, PKN3, PKNOX1, PLA2G4C, PLA2G4F, PLAAT1, PLAUR, PLBD1, PLCB4, PLCE1, PLCXD2, PLEKHA8, PLEKHG5, PLEKHM1, PLEKHM3, PLIN4, PLIN5, PLOD2, PLPP7, PLPPR2, PLSCR1, PLSCR4, PLXDC2, PLXNA4, PLXNB1, PLXNC1, PLXND1, PNMA1, PNMA8A, PNMT, POFUT2, POFUT3, POGK, POGLUT3, POLB, POLD3, POLE2, POLE3, POLR1A, POLR1F, POLR2A, POLR2B, POMGNT1, POR, POU5F1, PPDPF, PPFIA1, PPM1E, PPM1F, PPP1R12B, PPP1R15A, PPP1R21, PPP1R3B, PPP3R1, PPP4R1, PRAG1, PRDM5, PRDX5, PREX1, PRKAR1A, PRKAR1B, PRKD2, PRKDC, PRKN, PRMT2IP, PRNP, PROX1, PRPF19, PRPH2, PRR13, PRR16, PRRT3, PRSS21, PRTFDC1, PRUNE1, PRXL2A, PRXL2B, PSEN1, PSENEN, PSMC2, PSMC3, PSMD13, PSMD14, PSME3, PTCH1, PTCRA, PTGES3L, PTGFR, PTGR1, PTP4A1, PTPMT1, PTPRB, PTPRJ, PTPRR, PTTG1IP, PTTG2, PVR, PWP1, PXN, PYGL, PYGM, PYM1, PYURF, QNG1, QPCT, QTGAL, RAB11FIP1, RAB11FIP3, RAB11FIP5, RAB19, RAB20, RAB24, RAB31, RAB33B, RAB3A, RAB3C, RAB3D, RAB5A, RAB5IF, RAB7A, RAB7B, RAC1, RAD51B, RADIL, RAF1, RAI1, RALB, RALGAPA2, RANBP1, RAP1GAP, RAPGEF2, RARA, RASGRP4, RASSF8, RB1CC1, RBBP4, RBCK1, RBFOX2, RBM23, RBM33, RBM44, RBM45, RBM47, RBMS2, RBMXL1, RBPMS2, RC3H1, RCBTB2, RCN1, RCN2, RCN3, RDH14, REC8, RECK, RELL1, RELN, RELT, REM2, RERE, RESF1, RFESD, RFTN1, RFX2, RFX3, RFXAP, RGL2, RGL3, RGMB, RGPD2, RGS14, RGS16, RGS2, RGS9, RHOT1, RICTOR, RIGI, RIN2, RIOK3, RMND5A, RNASEL, RNF11, RNF114, RNF13, RNF130, RNF141, RNF149, RNF150, RNF166, RNF167, RNF169, RNF185, RNF213, RNF24, RNF6, RNF8, ROBO1, ROBO4, ROPN1L, ROR2, RPL3L, RPRD1A, RPS6KA5, RRAGD, RRAS2, RRM2B, RRN3, RRP12, RSAD2, RSBN1L, RSL1D1, RSPH9, RSRP1, RSU1, RTF2, RTKN, RTL6, RTN2, RTN3, RUBCNL, RXRA, RXRB, S100A11, S100Z, S1PR1, S1PR4, SAMD12, SAMD13, SAMD14, SAMD4B, SAMD8, SAMD9L, SARS1, SASS6, SAXO2, SAYSD1, SBF2, SBNO2, SCAP, SCARF1, SCCPDH, SCLT1, SCN1B, SCN4B, SCNM1, SCO2, SCOC, SCYL2, SDAD1, SDCBP, SDE2, SDF2, SEC14L1, SECISBP2, SECTM1, SELENON, SELENOP, SELP, SEMA3A, SEMA3B, SEMA4B, SEMA4C, SEPHS1, SEPTIN8, SERINC3, SERPINE2, SERPING1, SERPINH1, SESN1, SET, SF3B3, SFT2D1, SFXN5, SGIP1, SH2B2, SH3BGRL2, SH3BP2, SH3BP5L, SHC2, SHE, SHISA5, SHKBP1, SHLD2, SHOC2, SIAE, SIAH2, SIDT2, SIGLEC8, SIK3, SIPA1L1, SIRT7, SKAP1, SKAP2, SKIC2, SLC12A3, SLC12A6, SLC12A9, SLC16A11, SLC16A14, SLC19A1, SLC22A1, SLC22A4, SLC22A5, SLC24A3, SLC25A15, SLC25A21, SLC25A32, SLC25A36, SLC25A37, SLC25A4, SLC25A44, SLC26A8, SLC29A1, SLC2A13, SLC2A3, SLC30A4, SLC35A3, SLC35D1, SLC35G2, SLC36A1, SLC37A3, SLC44A2, SLC45A4, SLC49A4, SLC5A5, SLC6A15, SLC6A19, SLC6A6, SLC71A2, SLC7A8, SLC9A8, SLC9D1, SLIT1, SLITRK5, SMAD3, SMAD5, SMARCE1, SMC3, SMCHD1, SMG7, SMIM15, SNAP23, SNAPIN, SNN, SNX11, SNX13, SNX18, SNX25, SNX27, SNX3, SNX9, SOCS3, SOCS6, SOD2, SORBS1, SORBS3, SORL1, SOS2, SP1, SP100, SP110, SP3, SPAG9, SPATA33, SPEF2, SPG11, SPON1, SPOPL, SPRED2, SPX, SQOR, SRA1, SRBD1, SRCIN1, SREK1IP1, SRGN, SRPK1, SRPK2, SS18, SSB, SSH2, SSU72, ST3GAL2, ST3GAL4, ST6GALNAC2, ST8SIA4, STAC, STAT2, STAT3, STAT5B, STAT6, STAU1, STEAP4, STING1, STK38L, STK39, STK40, STMP1, STRADA, STT3A, STX10, STX11, STX16, STX3, STXBP6, SULF2, SUN1, SUPT16H, SUPT20H, SUSD6, SYCE1, SYN2, SYNJ1, SYPL1, TAB2, TAF11L2, TAGLN2, TALDO1, TANC1, TANC2, TANK, TAP1, TATDN3, TBC1D1, TBC1D12, TBC1D14, TBC1D16, TBC1D22A, TBC1D30, TCAF1, TCIRG1, TCP11L2, TDP2, TDRD3, TECPR2, TENT4A, TES, TESK2, TET2, TFDP1, TFPI, TGFA, TGFB1I1, TGFB2, TGFB3, TGFBR2, TGFBRAP1, THEM5, THOC5, THUMPD3, TIMP2, TIPE1, TJP1, TJP2, TK2, TKT, TLCD3A, TLCD5, TLE3, TLE4, TLN1, TLR4, TLR5, TM6SF1, TMCC1, TMCC3, TMEM109, TMEM117, TMEM119, TMEM120A, TMEM127, TMEM132B, TMEM132C, TMEM132E, TMEM140, TMEM158, TMEM165, TMEM192, TMEM201, TMEM255B, TMEM273, TMEM33, TMEM43, TMEM44, TMEM45B, TMEM51, TMEM62, TMEM79, TMEM88, TMEM8B, TMIE, TMOD2, TMTC1, TMUB2, TNFAIP6, TNFRSF1A, TNFSF10, TNFSF13B, TNNI2, TOB1, TOM1, TOM1L1, TOMM34, TOP2B, TOPORS, TOR1AIP2, TOR1B, TOX4, TP53BP1, TP53I11, TP53I3, TPBG, TPD52L2, TPM1, TPST1, TRAFD1, TRANK1, TRAPPC14, TRAPPC2B, TRAPPC8, TREML1, TRHDE, TRIB1, TRIL, TRIM2, TRIM21, TRIM22, TRIM25, TRIM27, TRIM38, TRIM47, TRIM5, TRIM6, TRIM68, TRIM9, TRIP6, TRMT1L, TRMT9B, TRPM4, TSC22D4, TSEN34, TSG101, TSHZ3, TSLIG3B, TSPAN3, TSPAN4, TSPAN9, TTC23, TTC28, TTC4, TTC9, TTLL10, TTLL3, TTN, TUBA1A, TUBB2A, TUBB6, TUFT1, TUSC3, TUT7, TWIST2, TXNRD3, TYK2, TYMP, UAP1L1, UBA2, UBA5, UBE2B, UBE2D1, UBE2D3, UBE2H, UBE2QL1, UBE2R2, UBE3B, UBE4B, UBN1, UBR2, UBR5, UBTD2, UBXN2B, UBXN7, UIMC1, ULK1, ULK2, UNC119, UNC13B, UNG, URGCP, URI1, USB1, USF1, USP10, USP14, USP15, USP18, USP25, USP28, USP3, USP32, USP4, UTP3, VAMP3, VAMP5, VAPA, VASP, VCPKMT, VDAC1, VENTX, VIL1, VIPR2, VMP1, VNN2, VPS13B, VPS39, VPS54, VPS8, VPS9D1, VSIG10, VSIR, VSTM4, VWF, WAC, WASF3, WASHC2A, WASHC2C, WASHC4, WDFY3, WDR17, WDR26, WDR5, WDR55, WDR82, WDSUB1, WIPF2, WIPI2, WLS, WNT11, WNT5B, WSB2, WWP2, WWTR1, XAF1, XBP1, XCL2, XKR8, XPA, XPC, XPO6, XPR1, XRCC6, XRN1, YES1, YIPF1, YIPF3, YOD1, YTHDF2, YTHDF3, YWHAQ, ZBTB18, ZBTB34, ZBTB38, ZBTB39, ZC2HC1C, ZC3H11A, ZC3H12C, ZC3HAV1, ZCCHC2, ZDHHC17, ZDHHC18, ZDHHC23, ZDHHC5, ZEB1, ZFAND3, ZFP28, ZFP30, ZFP36, ZFP36L1, ZFP64, ZFP90, ZFR, ZFTRAF1, ZFYVE16, ZFYVE9, ZKSCAN2, ZMYM4, ZMYND11, ZMYND15, ZNF121, ZNF135, ZNF146, ZNF17, ZNF175, ZNF18, ZNF180, ZNF181, ZNF189, ZNF200, ZNF22, ZNF234, ZNF25, ZNF256, ZNF260, ZNF267, ZNF281, ZNF282, ZNF287, ZNF300, ZNF302, ZNF304, ZNF32, ZNF341, ZNF354C, ZNF358, ZNF366, ZNF385B, ZNF395, ZNF404, ZNF416, ZNF418, ZNF428, ZNF438, ZNF445, ZNF45, ZNF462, ZNF469, ZNF470, ZNF487, ZNF491, ZNF514, ZNF516, ZNF532, ZNF543, ZNF546, ZNF549, ZNF551, ZNF552, ZNF568, ZNF571, ZNF585B, ZNF586, ZNF594, ZNF615, ZNF618, ZNF621, ZNF623, ZNF624, ZNF646, ZNF662, ZNF664, ZNF677, ZNF687, ZNF697, ZNF71, ZNF746, ZNF790, ZNF829, ZNF83, ZNF839, ZNF853, ZNF880, ZNF888, ZNFX1, ZSCAN16, ZSCAN29, ZSWIM6, ZYX
